Paper: PMC6363466
Source: Rummagene, which extracts columns of genes from supplementary tables. Genes are given as human symbols even where the study used another organism, and not in the table's order.

Column: JCB_201806093_TableS1.xlsx-Sheet1-Unnamed_6
Caption: Table S1 (Excel)
Genes (1261): EPRS1, YWHAQ, IARS1, DOCK11, ITIH3, IGF2BP2, RPS6KA1, PRKDC, MPC2, GDI2, EIF3B, MRPL4, CELA1, RPL13A, KRT17, MRPS2, BTN1A1, KRTAP10-11, FH, PIK3R1, SQOR, H4C1, KRT19, FAM162A, CNN3, IGF2BP1, CMC1, AGXT2, SLK, KIF11, KRT16, PABPC3, PRDX5, RPL10A, MRPL19, IQGAP1, MRPL24, MRPL41, GOLGA3, MTX2, ATP2A3, KRTAP4-7, CTSD, PABPC1, GFRA2, AP2S1, UTRN, AGO2, HNRNPUL1, MRPS27, RCN2, TNRC6B, MRPS10, KRTAP4-11, MDGA1, AKAP1, JMJD1C, RMDN1, MRM3, TIMM29, TM4SF4, ETFDH, KRTAP3-3, ERLIN2, KRT39, ACTR1A, UQCC5, EIF3E, TUFM, FKBP8, SPRR2A, HSDL2, PCBP1, SNRNP200, YWHAB, TUBA4A, KRT84, KATNB1, MT-ND5, TOMM5, PI4KA, OPA3, PMPCB, FASTKD2, NDUFS3, SERPINB2, YTHDF2, GCN1, ALDH7A1, FASTKD3, NUDT21, PNPT1, USP39, GEMIN4, CTDSPL, MTX3, GSTP1, SPRR1A, FRYL, NDUFS6, LRRC59, SDF4, GPX4, COX19, ATP5F1C, YBX3, CASK, APOA1, NSUN4, ATP5F1D, DLD, TLN2, ARL2, PISD, SKP1, MPO, BCL2L13, SLC3A2, MRPL49, TMEM256, ACADVL, YME1L1, MT-CO2, DYNC1H1, TTC8, AASS, ESYT2, TOMM22, MRPL12, ADD1, MKRN2, RPL5, MRPS35, MGME1, ADGRG4, PSMB5, ATAD3A, RPS3, COX17, TRIM28, PLEKHG5, DLST, MCUB, CTTN, KRT75, TRMT2B, SEL1L, MRPL18, RPL8, BPIFB1, NUDT19, SDHC, ACADSB, SMC4, RNASE4, JCHAIN, SFXN3, CHCHD4, TUBA1B, GPD2, ATP5MG, DHX30, SLC25A24, PFKFB3, NACA, MDN1, SYCP1, FGD6, RTN4, OSTC, TST, THRAP3, C8A, HNRNPD, SLC1A5, LAP3, SEC63, GGCT, RTCB, GFM1, RHOT1, NDUFB3, ECM1, RPL7, SERAC1, ANXA5, FGA, TBL2, GNPTAB, TUBB, MLEC, EIF3I, CST4, KRT72, SLC25A21, SCYL2, EIF4E, SERPINA1, CAMSAP3, CCT3, DST, CAAP1, SYNE1, RPS23, GGH, LMNA, MIMS1, MRPS22, CLNS1A, SERPINB4, VAPB, PFKP, ISCA2, COX16, GANAB, KRT86, RPL22, ACTN4, SLC25A33, ALG13, GSR, CCDC47, NADK2, EVPL, ABCB7, COX20, MRS2, RPL28, SLC12A2, SMIM20, OVCH1, CLTC, MRPL46, MRPL21, SLC25A4, SDHA, MRPS14, AKAP12, KRT33A, KRT80, PPIF, LACTB, ERH, MRPS21, FUBP3, SLC25A14, PPL, MCCC2, S100A7, IQGAP3, RPS15A, EIF3D, MRPL27, ANKFY1, ABCD3, SNRPE, SPG7, PHB1, BMPER, SPTAN1, MIF, COA3, S100A14, USP9X, CNOT1, SLC25A36, KRTAP19-5, DHODH, SLPI, DLAT, C1QBP, KRT6C, FDPS, KHSRP, DAP3, KRT13, NDUFB4, NDUFB8, SERPINA3, MRPL43, CAMP, ARG1, DDR2, KRTAP4-8, CCT6A, MRPL55, FARS2, PUM1, SUCLG1, YWHAH, RPS16, RPS3A, C3, A2M, CALML5, MRPS12, SRPRB, NT5C3A, MRPL39, NDUFA13, HRNR, CHCHD6, NDRG2, MRPL40, GIGYF2, RC3H2, S100A8, ATP5F1A, KRT32, TIMM9, CISD3, FASTKD1, EXOG, MTHFD1L, PABPC4, TCP1, XRCC5, ERLIN1, CANX, MRPS26, LRCH2, SFPQ, PPOX, TMEM69, MFN2, SLC25A25, MPST, SMN1, HNRNPR, TACO1, CLIC1, NUBPL, CAPRIN1, PRDX6, TIMM17A, MIA2, IQGAP2, TRABD, KPNB1, IDH3A, ACTBL2, SFN, ESYT1, PPM1B, TIMM8B, NAP1L1, ACOT9, IL36G, HDLBP, IDH3B, KRT33B, PDCD6, RARS1, KRTAP11-1, YRDC, RPL27, KRT38, ATAD3B, BLMH, POLRMT, GOLGA2, IVNS1ABP, EPB41L3, RPL13, FDX1, HNRNPAB, CFL1, PYCR2, MLPH, AGPAT5, CTSG, ILF2, ACADM, PRDX1, HSP90AA1, VCP, SNRPF, MTERF3, IVD, HOMER2, MRPS23, ACTR3, HNRNPU, ECH1, AZU1, NDUFV2, ABCB10, ATP5PO, NME1, FASTKD4, UBAP2L, NSF, KPLCE, GEMIN7, ACTN1, RARS2, NUP155, PARL, ENO1, PFN1, PARP1, PRRC2A, SLC30A9, AARS2, LMO7, CCDC88C, MYH11, LIMA1, YBX1, IPO5, LCP2, SERPINB3, PTS, LGALS3BP, CDC42, IRS4, CCT8, RPS2, MTG1, NCCRP1, JADE3, MRPL50, MRPL38, ATP5MK, MYH14, TIMM21, ADCK1, PDE4A, S100A9, SUCLA2, RAP2C, CSTA, EWSR1, JUP, LMF2, TAB1, MICU1, BRCA1, RB1CC1, TBXT, TIMM13, ME2, DCD, PHB2, MYL6, OAT, FLNA, CTNND1, COX6B1, S100A16, EEF1G, RIOK1, CAD, OXA1L, NDUFA3, CLPP, RDH11, TRIM32, HSP90B1, S100A3, KRT9, SLC25A10, RPL35A, PLGRKT, ATAD1, CNTF, DNAJB11, MTFP1, BCAP31, APEX1, POLDIP2, GHITM, MRPS25, SEMG1, RPS20, MYO6, GOLGA5, COA6, ADCK2, YWHAZ, SND1, QPCT, HCCS, CORO1C, GTF2I, SOD2, TUBA1A, COX14, RACK1, PMPCA, KRT34, OTUD4, ATP5PF, MRPL45, TRIM23, GEMIN5, CD2AP, NDUFA10, SACM1L, VWA8, HNRNPLL, KTN1, NLRX1, COX5B, TIMM10B, MRPS11, SNAP29, CDK1, MTX1, PDHA1, NDUFS2, ANXA11, MYH7B, ALDH5A1, RPL12, KRT82, HIGD1A, SNRPD3, KRT78, DRG1, CLTCL1, HSPA8, UGGT2, MRPL11, MBLAC2, RPL38, AGK, SBSN, GEMIN6, SSR4, QPCTL, TIMM50, RNF148, BRI3BP, SFXN2, TRIM21, SORCS1, OCIAD2, LRCH1, STRAP, NCOA2, LYRM7, RBBP7, EEA1, TUBB3, PRMT1, GOLM1, ARHGEF2, UQCRC1, SERPINH1, TMEM11, KRT3, KRT36, C4BPA, FDXR, GEMIN2, RPL18A, ACAD9, NUP210, MAN1B1, STOML2, KRT4, RMDN3, ALDOA, SYVN1, COX7C, NDUFB10, DDX46, RDH13, CCDC127, ITPR1, HOMER1, HDHD3, HK1, RPS18, CASP14, SSR1, MSN, DHX9, ANXA1, SLC25A22, PRDX3, KRT2, PHF3, PRPF4, TRUB2, TF, MT-ND2, COX7A2, HNRNPDL, GPI, MUC5B, NDUFAF4, PRKAR2A, EEF1E1, RPS27L, TMEM143, NCKAP1, ERAL1, APOOL, TFAM, HNRNPA2B1, PLOD3, MRPL37, NME4, PTCD2, PALM2AKAP2, PKM, ACOT13, NHSL2, PDIA4, EEF1D, IMMP2L, COX11, NDUFS4, LDHB, KRT6A, SLC25A3, PABPN1, RUVBL2, RPL11, PARS2, PPT1, IMMT, KRTAP4-3, PCSK5, CRLS1, GCAT, ATP5PB, TPP1, TXN, MYO19, ITPR3, MYO1D, ROMO1, SYNJ1, AFTPH, PRPF31, MAP3K5, RAN, OPA1, AFG3L2, SLIRP, VDAC2, APOH, RNH1, EIF4B, AHNAK, ADD3, ATP5PD, HNRNPC, MRPS6, RPS14, NDUFB5, CLPX, LGALS7, SLAIN2, NUCLEOLIN, MRPL20, KRTAP3-1, HSPA9, PTPMT1, RPS12, TMED2, KRT1, ALDH2, EIF2AK2, CNIH4, TADA2B, KRT6B, TIMM17B, ECSIT, KRT31, METTL4, NDUFA12, TUBA1C, PEBP1, DIABLO, TMEM14C, MYCBP, TRAP1, SF3B1, CYCS, PDIA3, SUCLG2, HAL, NOSIP, RPS8, NDUFB6, SLC25A32, RRBP1, NDUFB7, RPS5, GFER, KLC1, EPPK1, HADHA, NT5DC2, TMEM177, HIBCH, MATR3, ETFA, EMD, COX5A, TOMM7, NDUFS8, CLCC1, HINT2, GPM6A, HADH, SDHD, RPL31, DMAC1, STK38, PLOD1, RAB34, NDUFAF1, CPOX, DCTN2, PRR4, ACSS2, DNAJC11, MPC1, FABP5, AKR7A2, TARS2, DDRGK1, CORO1A, SSX2IP, OXCT1, ACAA2, HTRA2, MTDH, RPN1, TAGLN2, TSFM, HSPD1, TRMT10C, KRT27, MT-ND4, UFL1, TMEM186, VARS2, HSPA1L, NDUFB11, KDELR1, DNAJA1, CFAP57, SLC25A11, SYNCRIP, MUL1, TMX1, FUBP1, RBBP4, ZNF334, ARPC3, PGS1, MRPL22, AZGP1, KRT35, CENATAC, SDR39U1, GLG1, MYH9, TMPO, FGG, MTHFD2, PELO, NDUFB9, ZG16B, UQCRC2, CFAP36, PNPLA8, PIGR, HAX1, SCO2, GOLGB1, MIA3, WDR26, PITRM1, TTC19, MT-CO1, SLC25A15, CYB5R3, SNRPD2, RPUSD3, TRIM29, DMBT1, SERPINB5, CCT5, HSPE1, PTCD1, MICOS13, DDX1, IGF2BP3, CP, LARP4, BAX, ACAT1, TIMM22, DCXR, CHCHD3, KRT7, HSP90AB1, MRPL54, USP30, C15orf61, RPS19, EIF2S1, DSG1, PRKACA, PCMT1, IBA57, FXR2, MRPS33, COXFA4, CALD1, KRT8, IARS2, CISD2, TMEM70, GPX1, ZNF320, KRT81, COA7, MRPL51, DARS2, ATP6V0C, RCC1L, CSRP2, NDUFA9, SLC25A1, RPL3, STK38L, MACF1, MOV10, PRTN3, NDUFA6, PPM1A, SARM1, EFR3B, BTBD7, SEC61A1, SPRYD4, SEC23A, KPRP, PPIA, TTC7B, ACTR2, LTF, HSPB1, CENPE, SERBP1, MRPS31, NEFH, PLBD2, FLG2, GLRX5, SLC25A20, SHMT2, YWHAG, TOMM20, VDAC1, EIF3A, WDR6, ATP2A2, MRPL13, PDIA6, AIMP1, RANGAP1, OGDH, DCTN1, LMAN2, RBM10, KRTAP12-1, PKP1, SF3B3, SRSF7, CLPB, RPL29, SFXN1, FOXRED1, DLG1, MRPL16, FGB, MRPS16, RAB21, MT-CYB, MT-ND1, UQCC2, MIX23, MRPL10, ANXA3, CYC1, RPL27A, SLC38A1, SEC23IP, SPTBN2, KRTAP4-1, SH3RF2, SLC25A6, MGST3, NDUFV1, MRPL42, ERC1, KRT5, MRPS28, MDH2, MPV17, RCC2, DYNC1I2, PRKAR1A, TIMMDC1, MRPL23, CPVL, RPS27, SAMM50, MOGS, SPTBN1, CNOT9, HAGH, CRKL, MAVS, TMEM160, RPS11, FLG, NARS1, ROCK1, PDE12, COL1A1, DNAJC19, EMC2, CCT7, GOLIM4, SLC25A12, PUF60, KRT79, STT3A, NDUFS1, MDK, SLC25A30, IDH2, EEF1B2, LYZ, ANXA7, CS, LRPPRC, ACO2, MCM3, KRTAP4-9, SMIM12, ANK3, PDHB, SURF1, DSC3, COX6C, SFXN4, PTPN13, MOB2, UQCC1, UQCR10, PTGES2, CALR, RPS28, SLC25A5, HIBADH, POF1B, PIP, MRPS9, COX15, MT-ATP6, ABCB8, RCN1, AK2, DBT, LETM1, TXNDC5, EIF4G1, DNAJA3, P2RX6, RPL9, FLNB, PCBP2, TMEM126B, GLIPR2, KRT15, MRPL1, NUCB1, TDRKH, MYH10, SEMG2, CSTB, DHX57, DOCK7, ARMC1, NDUFA11, RPL7A, MRPL28, NDUFA8, MRPL3, CHRM3, ASPRV1, MTCH1, MRPL48, WDR77, ALDH1B1, KRTAP5-11, NUCB2, PRDX4, S100A11, NDUFAF6, DNAJA2, RPL37A, RPL23, SLC25A40, RPL35, YARS2, TPI1, MMUT, COX4I1, NDUFA7, ECHS1, KRTAP4-5, ZMYND8, PRMT5, OCIAD1, TAB3, AGPS, SLC25A13, DNAH6, SLC44A3, MRPL47, SCIN, CALU, HNRNPL, RAB5C, TMEM65, SSBP1, NF2, PSMD2, KREMEN1, MRPL58, GEMIN8, TXN2, PDCD2L, PKP2, NDUFAF3, SDHB, PYCR1, MRPS34, RPL23A, USP15, EMC1, APOO, NPM1, PTCD3, SCO1, NDUFB1, VDAC3, P4HB, GRPEL1, PAM16, RPS13, NDUFAF2, MCM5, HADHB, ALB, FBXO28, TGM3, CAPZB, TIMM8A, VIM, EPS8L2, SELENOM, MCU, NNT, PHACTR2, MPV17L2, SPRR1B, HYCC1, PDHX, PPIB, MICU2, MICOS10, UQCRQ, TRIB1, GK2, CKAP4, RANBP9, CDSN, HDHD5, MAP1B, ATP5ME, TIMM44, DNAJC10, ETFB, MRPL15, NDUFS5, ILF3, LDHA, TACC3, EEF2, OMA1, TMED10, HIGD2A, KATNAL2, DMAC2L, DAZAP1, BASP1, SPRR3, PRPF8, DHX15, CAT, VSIG8, TOMM40, DHTKD1, UQCRB, FECH, KRT14, CKAP5, MRPS7, DSTN, KLHL2, KRT77, RFFL, MIMS2, MGARP, SF3A1, EIF4G3, CISD1, MRPL32, PTBP1, BCKDHA, CNP, DBN1, SUPV3L1, HSPA5, TUBGCP2, NIPSNAP2, BCS1L, L2HGDH, PHGDH, CPT2, KRT85, CCT4, NME3, DSC1, CLINT1, AP2A2, LARS2, MYO1B, FAM91A1, KRT10, MRPS5, UGGT1, LARS1, IVL, PPA2, BPIFA1, TEFM, RPL14, GAPDH, NDUFS7, LONP1, CCDC51, LARP1, YWHAE, TAMM41, RPL18, PCK2, LTBP1, GNAS, MRPL14, ELAC2, TIMM10, RPS25, RMND1, COA1, DDOST, NLN, HNRNPK, MRPL44, MRPL17, DMD, ALDH18A1, CAPZA2, MRPS18B, HK2, MTPAP, DSP, DNAJC30, MYO1C, ABCF1, EXD2, GRSF1, TOMM70, VGLL3, PGAM5, TMOD3, GBP1, AP2A1, CARS2, MSRB2, ITPR2, CST1, NELFB, GAN, GOT2, DDX20, RBFA, UPF1, KGD4, PPP2R1A, MRPS17, MISO1, PDXDC1, APOD, PARP12, RHOT2, MRPL53, SERPINB12, MTCH2, NIPSNAP1, GSDMA, STX17, BCAT2, RPN2, MRPL9, SLC25A19, TMEM126A, SNRPD1, SRSF3, TGM1, HEATR5B, ELANE, MAGEA9, HACD3, QKI, CCHCR1, CCT2, PRDX2, ALDH4A1, KRTAP3-2, NONO, DDX6, USO1, RPL30, ATP1A2, PSD2, MRPS24, COX7A2L, NSUN2, ATP5F1B, HSD17B10, TBATA, ALDH6A1, RPL6, OSBPL8, MRPS30, FASN, CAPZA1
